Paper: PMC11426134
Source: Rummagene, which extracts columns of genes from supplementary tables. Genes are given as human symbols even where the study used another organism, and not in the table's order.

Column: main.nxml-Table_3-Variable
Genes (7): CD274, DBP, FAM43A, MLPH, PKD2L1, PLD6, WDR72

Column: mmc1.docx-1-Target_gene
Genes (10): ATF3, CCL20, CD274, CD83, CXCL3, CXCL8, FGF19, MMP1, RAB2A, SNRPD3

Column: mmc2.xlsx-VENN-Unnamed_1
Genes (58): ADAMTS1, ADAMTS4, ARC, BAG3, BBC3, C11orf91, C2CD4B, CCR7, CCRL2, CXCR4, DDIT3, DNAAF1, DNAJA4, DNAJB1, DNAJB4, DUSP8, EMP1, ESM1, F2RL3, FOXC1, GFPT2, GPRC5A, HAS2, HBA2, HPSE, HSPH1, ICAM4, IER5, IFRD1, IRF1, ITPRIP, JUND, KCNE4, KDM6B, LAMC2, MSX1, MYLIP, NFKBIA, NFKBIE, NR1D1, OTUD1, PFKFB3, PHLDA2, PMAIP1, PRSS22, PTX3, RRAD, SERTAD1, SLC2A3, SOX7, SPHK1, STC2, TACSTD2, TNFAIP6, TNFRSF12A, TNFRSF9, TREM1, USP2

Column: mmc2.xlsx-VENN-Unnamed_2
Genes (87): ADM, ANKRD37, APOLD1, AQP3, AREG, ARG2, ATF3, BHLHE40, BTG2, CCL2, CCL20, CCN1, CD83, CD9, CDKN1A, CH25H, CHAC1, CITED2, CLDN4, CX3CL1, CXCL1, CXCL2, CXCL3, CXCL8, DUSP1, DUSP2, DUSP4, DUSP5, EGR2, EGR3, EPHA2, FGF21, FOS, FOSB, FOSL1, G0S2, GADD45B, GADD45G, GDF15, GPR183, HBA1, HBEGF, HES1, HSPA1A, HSPA1B, HSPA6, IER2, IL15RA, IL1B, JUN, JUNB, KLF10, KLF2, KLF4, KLF6, MAFF, MIDN, MXD1, MYC, NFKBIZ, NOCT, NR0B2, NR4A1, NR4A2, NR4A3, NRARP, PLAUR, PLK3, PPP1R15A, PPP4C, PTGER4, PTGS2, RASD1, RGS1, RGS16, RGS2, RND1, SERPINE1, SOCS3, SOX17, TIPARP, TNFAIP3, TRIB1, UQCC4, ZC3H12A, ZFP36, ZNF331

Column: mmc2.xlsx-VENN-Unnamed_3
Genes (145): ACKR3, ADAM8, ADGRG3, ADRB2, AKAP12, AKT1, ALAS1, ANGPTL4, ARL5B, ARRDC3, ASCL1, B3GNT5, C2CD4A, C3orf85, C5orf15, CALCA, CASP9, CCN2, CCZ1, CEBPB, CEBPD, CFAP20, CISH, CLEC4E, COMT, CREB5, CSRNP1, CXCR1, CXCR2, CYP26A1, DEPP1, DUSP10, DUSP6, ECHDC3, EGR1, EIF2D, ERRFI1, ETS2, FCGR3B, FCN1, FFAR2, FILIP1L, FLRT3, FOSL2, FOXA2, FOXQ1, FPR1, FRMD4B, FST, G6PC1, GADD45A, GNB2, GPCPD1, H1-2, H1-4, H2BC21, HBB, HMGB2, ID1, ID2, ID3, ID4, IGFBP1, IL1RN, INHBA, INHBB, IRF8, IRS2, KLHL15, LIX1L, LMTK1, MARS2, MB21D2, MCL1, MID1IP1, MIDEAS, MMP19, MMP25, MMP9, MNDA, MTLN, MUS81, NCSTN, NDUFB3, NEDD9, NFIL3, ODC1, PCK1, PDE4B, PDLIM3, PER1, PGAM1, PHLDA1, PIGF, PIM1, PIM3, PKDCC, PLK2, PNMA1, PPARGC1A, PPP1R3G, PROK2, RCL1, RETREG1, RHOB, RIPOR2, RND3, RTN4RL2, S100A12, S100A8, SAMSN1, SDHD, SDS, SELL, SGK1, SLC20A1, SLC25A25, SLC35A5, SLC35B2, SNAI2, SOCS1, SOCS2, SPRY2, STK17B, STX11, SYTL3, TCIM, TENT5C, TGIF1, TMSB4X, TP53INP2, TRPT1, TSC22D4, TXNIP, UCKL1, WEE1, WRAP73, ZDHHC8, ZFP36L1, ZFP36L2, ZNF165, ZNF227, ZNF548, ZNF844, ZNRF2

Column: mmc2.xlsx-VENN-Unnamed_7
Genes (28): ACTG2, ANGPTL8, APOD, CCDC142, CHRDL1, CNN1, CPZ, CYP26B1, DES, DTX4, DUOX2, EPHB1, EPHB3, FBLN1, FBXL18, JRK, LMOD1, MEGF8, MPO, MUC5B, MUCL3, MYH11, OSGIN1, PRRX1, SBF1, THY1, TIGD5, UNC119B
